Source: Rummagene, which extracts columns of genes from supplementary tables. Genes are given as human symbols even where the study used another organism, and not in the table's order.

Genes (71): ADD3 AFP AHNAK ALYREF ANK3 ANXA2 ANXA7 APOBEC3B AZGP1 BASP1 BOP1 BYSL CADM1 CCDC137 CDKN2A CFAP65 CRYAB DAZL DDX39A DDX3Y DNMT3B EIF1AY ESRP1 ESRP2 EXO1 EXOSC7 F11R FBLL1 FBN1 FEN1 FSCN1 HENMT1 HOOK1 IGF2BP1 KPNA2 LEPR MAT1A MAZ MDC1 MEX3A MEX3B MGST1 MKI67 MRPL14 MTCL1 NOP56 NOVA1 PAIP2B PC PCSK9 PDCD4 PLA2G1B POU5F1 RBM20 RBM47 RIMS1 RNASE2 RPL10L RPS4Y1 RRBP1 SERPINH1 SF3B4 SIDT1 SORBS1 STRBP TOP2A TPX2 TRIM56 TRIM71 U2AF1 ZNF385A
Column: 41388_2025_3375_MOESM5_ESM.xlsx-Sheet1-Unnamed_2

Genes (1661): A1CF AAR2 AARS1 AARS2 AATF ABCE1 ABT1 ACAA2 ACAT1 ACIN1 ACO2 ACTN4 ADAD1 ADAR ADARB1 ADARB2 ADAT1 ADAT2 ADAT3 ADD1 ADK AEN AFDN AFF1 AFF2 AFF3 AFF4 AFP AGO1 AGO2 AGO3 AGO4 AHCYL2 AIMP1 AKAP1 AKAP17A AKAP8 AKAP8L ALDH18A1 ALDH6A1 ALDH7A1 ALDOA ALDOC ALG13 ALKBH1 ALKBH8 ALYREF ANGEL1 ANGEL2 ANKHD1 ANKRD17 ANP32A ANP32B ANXA11 APEH APEX1 API5 APOB APOBEC1 APOBEC2 APOBEC3F APOBEC3H APOBEC4 APTX AQR ARCN1 ARF1 ARHGEF1 ARHGEF2 ARL6IP4 ASCC1 ASCC3 ASH1L ASS1 ATP1A1 ATP2A2 ATP5F1A ATP5F1B ATP5F1C ATXN1 ATXN1L ATXN2 BAG4 BAZ1B BAZ2A BCCIP BCDIN3D BCLAF1 BCLAF3 BICC1 BLTP2 BMS1 BOLL BRD2 BRIX1 BST2 BTF3 BUD13 BUD23 BZW1 BZW2 C11orf68 C12orf43 C14orf93 C1D C1QBP C1orf52 C4BPA CACTIN CACYBP CADM1 CALD1 CALR CALR3 CAND1 CAPRIN1 CAPRIN2 CARHSP1 CARS1 CARS2 CASC3 CAVIN1 CC2D1B CCAR1 CCAR2 CCDC43 CCDC47 CCDC59 CCDC86 CCDC9 CCDC9B CCNT1 CCNT2 CCT6A CD2BP2 CD44 CDC40 CDK13 CDK9 CDV3 CEBPZ CELF1 CELF3 CELF4 CELF5 CELF6 CEP43 CFAP20 CFAP65 CGN CHCHD1 CHD2 CHD3 CHERP CHGA CHLSN CHMP4B CHTOP CIRBP CISD1 CISD2 CLASP2 CLASRP CLK1 CLK3 CLNS1A CLP1 CLTC CMSS1 CMTR1 CMTR2 CNBP CNDP2 CNN1 CNN2 CNN3 CNOT1 CNOT10 CNOT11 CNOT12 CNOT2 CNOT3 CNOT4 CNOT6 CNOT6L CNOT7 CNOT8 CNOT9 CNP COA6 COL14A1 COPB1 COPG1 CORO1A CPEB1 CPEB2 CPEB4 CPLX2 CPNE3 CPSF1 CPSF2 CPSF3 CPSF4 CPSF4L CPSF6 CPSF7 CRKL CRNKL1 CRYAB CRYZ CS CSDC2 CSDE1 CSNK1E CSRP1 CSTB CSTF1 CSTF2 CSTF2T CSTF3 CTIF CTNND1 CTTN CTU1 CWC15 CWC22 CWC25 CWC27 CWF19L1 CWF19L2 CXXC5 CYCS DALRD3 DARS1 DARS2 DAZ1 DAZ2 DAZ3 DAZ4 DAZAP1 DAZL DBI DBNL DBR1 DBT DCLRE1C DCN DCP1A DCP1B DCP2 DCPS DDX1 DDX10 DDX18 DDX19A DDX19B DDX20 DDX21 DDX23 DDX24 DDX25 DDX28 DDX31 DDX39B DDX3X DDX4 DDX41 DDX42 DDX43 DDX46 DDX47 DDX5 DDX50 DDX51 DDX52 DDX54 DDX55 DDX56 DDX59 DDX6 DDX60 DDX60L DEK DENR DHCR7 DHX15 DHX16 DHX29 DHX30 DHX32 DHX33 DHX34 DHX35 DHX36 DHX38 DHX40 DHX57 DHX58 DHX8 DHX9 DIAPH1 DICER1 DIDO1 DIMT1 DIS3 DIS3L DIS3L2 DLAT DLD DNAAF2 DNAAF6 DNAJA1 DNAJB12 DNAJC1 DNAJC17 DNAJC2 DNAJC21 DND1 DNM1 DNTTIP2 DQX1 DRC9 DRG1 DROSHA DSP DST DUS2 DUS3L DUS4L DUSP11 DUSP14 DUSP9 DUT DXO DYNC1H1 DYNC1I2 DYNC1LI1 DYNC2H1 DYNLL1 DZIP1 DZIP1L EARS2 EBNA1BP2 EBP EDC3 EDC4 EDF1 EED EEF1AKMT2 EEF1E1 EEF2K EEFSEC EFTUD2 EIF1 EIF1AD EIF1AX EIF1B EIF2A EIF2AK1 EIF2AK2 EIF2AK3 EIF2AK4 EIF2B1 EIF2B2 EIF2B3 EIF2B4 EIF2B5 EIF2S1 EIF2S3 EIF2S3B EIF3A EIF3B EIF3C EIF3CL EIF3D EIF3G EIF3H EIF3I EIF3J EIF3K EIF3M EIF4A1 EIF4A2 EIF4A3 EIF4B EIF4E EIF4E1B EIF4E2 EIF4E3 EIF4ENIF1 EIF4G1 EIF4G2 EIF4G3 EIF5 EIF5A2 EIF5AL1 EIF5B ELAC1 ELAPOR1 ELAVL2 ELAVL3 ELAVL4 ELOA ELOF1 EMG1 EML4 ENDOG ENDOU ENDOV ENO1 ENOX1 ENOX2 ENSA EPB41 EPB41L2 EPS8L3 ERI1 ERI2 ERN1 ERP29 ESF1 ESRP1 ESRP2 ESS2 ETF1 EWSR1 EXOSC1 EXOSC10 EXOSC3 EXOSC4 EXOSC5 EXOSC6 EXOSC8 FAM120A FAM120B FAM120C FAM133B FAM32A FARS2 FARSB FASTK FASTKD1 FASTKD2 FASTKD3 FASTKD4 FASTKD5 FAU FBL FBN1 FBRSL1 FBXO17 FCF1 FDXACB1 FIP1L1 FKBP1A FKBP2 FKBP3 FKBP4 FLNA FLNB FLYWCH2 FMR1 FN1 FNDC3B FRG1 FSAF1 FTO FTSJ3 FUBP1 FUBP3 FUS FXR1 FXR2 FYTTD1 G3BP1 GANAB GAPDH GAR1 GAS2 GATB GATC GCFC2 GCN1 GDI2 GEMIN4 GEMIN5 GEMIN7 GEMIN8 GFM1 GFM2 GGCT GIGYF2 GLE1 GLRX3 GMPR2 GNE GNL1 GNL3 GOLGA4 GOLGB1 GOT2 GP2 GPATCH1 GPATCH4 GPATCH8 GPR161 GRB2 GRN GRSF1 GRWD1 GSPT1 GSPT2 GSTP1 GTF2E2 GTF2F1 GTF3A GTPBP1 GTPBP10 GTPBP2 GTPBP3 GTPBP4 GUF1 H1-0 H1-2 H1-3 H1-5 H4C12 H4C13 H4C15 H4C2 H4C4 H4C5 H4C6 H4C8 HABP4 HADH HARS1 HARS2 HBS1L HDAC2 HDLBP HEATR1 HEATR6 HELZ HELZ2 HERC5 HEXIM1 HEXIM2 HIBADH HLA-A HLTF HMGA1 HMGB1 HMGN2 HMGN5 HNRNPA1 HNRNPA1L2 HNRNPA2B1 HNRNPA3 HNRNPAB HNRNPC HNRNPCL1 HNRNPDL HNRNPF HNRNPH1 HNRNPH2 HNRNPH3 HNRNPK HNRNPL HNRNPLL HNRNPM HNRNPU HNRNPUL1 HNRNPUL2 HOOK1 HSP90AA1 HSP90AB1 HSP90B1 HSPA1A HSPA5 HSPA8 HSPA9 HSPD1 HSPE1 HTATSF1 HUWE1 IARS1 IARS2 IBA57 IDH2 IFI16 IFIH1 IFIT1 IFIT1B IFIT2 IFIT3 IFIT5 IGF2BP2 IGHMBP2 IMMT IMP3 IMP4 INTS10 INTS11 INTS12 INTS2 INTS3 INTS4 INTS5 INTS6 INTS6L INTS9 IPO11 IPO13 IPO5 IPO7 IPO8 IPO9 IREB2 ISG20 ISY1 JAKMIP1 JUN KARS1 KAT8 KCTD12 KDM5A KGD4 KHDC1L KHDRBS1 KHDRBS2 KHDRBS3 KHNYN KIF1C KIN KMT2C KNOP1 KRR1 KTN1 KYAT3 L1TD1 LAMA2 LARP1 LARP1B LARP4 LARP4B LARP6 LARP7 LARS1 LARS2 LAS1L LASP1 LBR LCMT2 LDHA LENG9 LGALS3 LIN28A LIN7C LLPH LMNA LRP1 LRPPRC LRRC47 LRRFIP1 LRRFIP2 LSG1 LSM1 LSM12 LSM14A LSM14B LSM2 LSM3 LSM5 LSM6 LSM8 LTA4H LUC7L LUC7L2 LUC7L3 LUZP4 LYAR MACF1 MACROH2A1 MAEL MAGOHB MAK16 MANF MAP2 MAP4 MAPRE1 MARF1 MARK2 MARS2 MAT2A MATR3 MBNL1 MBNL2 MBNL3 MCAT MCRIP2 MCTS1 MDH1 MECP2 MEPCE METAP2 METTL14 METTL16 METTL25B METTL2A METTL2B METTL3 METTL5 METTL8 MEX3C MEX3D MFAP1 MIF4GD MKRN1 MKRN2 MKRN3 MMAA MOV10 MOV10L1 MPHOSPH10 MPHOSPH6 MRM1 MRM2 MRM3 MRPL1 MRPL10 MRPL11 MRPL15 MRPL16 MRPL17 MRPL18 MRPL19 MRPL20 MRPL21 MRPL22 MRPL23 MRPL24 MRPL27 MRPL28 MRPL3 MRPL30 MRPL32 MRPL33 MRPL34 MRPL35 MRPL39 MRPL40 MRPL41 MRPL42 MRPL43 MRPL44 MRPL45 MRPL46 MRPL48 MRPL49 MRPL50 MRPL51 MRPL53 MRPL54 MRPL57 MRPL58 MRPS10 MRPS14 MRPS16 MRPS17 MRPS18A MRPS18B MRPS18C MRPS22 MRPS23 MRPS24 MRPS25 MRPS26 MRPS27 MRPS28 MRPS30 MRPS31 MRPS33 MRPS35 MRPS5 MRPS6 MRPS7 MRPS9 MRRF MSI1 MSI2 MSL3 MSN MTCL1 MTERF1 MTERF4 MTFMT MTG1 MTHFD1 MTHFSD MTIF2 MTIF3 MTO1 MTPAP MTREX MTRF1 MTRF1L MTRFR MVP MYBBP1A MYEF2 MYH14 MYH9 MYO18A MYO5A N4BP1 NAA15 NAA38 NAA50 NAF1 NANOS1 NANOS2 NANOS3 NAP1L1 NAP1L4 NARS1 NARS2 NAT10 NBPF10 NCBP1 NCBP2 NCBP2L NCBP3 NCOA5 NDRG1 NDRG4 NDUFV3 NELFE NFX1 NGRN NHP2 NIFK NIP7 NKAP NKRF NKTR NLRP11 NMD3 NMT1 NOA1 NOB1 NOC3L NOCT NOL10 NOL11 NOL12 NOL3 NOL6 NOL7 NOL8 NOL9 NOLC1 NOM1 NOP10 NOP14 NOP16 NOP53 NOP9 NOSIP NOVA1 NOVA2 NPM2 NPM3 NR0B1 NSA2 NSF NSFL1C NSRP1 NSUN2 NSUN3 NSUN4 NSUN5 NSUN6 NSUN7 NTPCR NUCKS1 NUCLEOLIN NUDT16 NUDT16L1 NUDT21 NUFIP1 NUFIP2 NUP153 NUP42 NUTF2 NVL NXF1 NXF2 NXF2B NXF3 NXT2 NYNRIN OAS1 OAS2 OAS3 OASL OGN OLA1 OTUD4 P2RX7 PABPC1L PABPC1L2A PABPC1L2B PABPC3 PABPC4 PABPC4L PABPC5 PABPN1 PABPN1L PAFAH1B3 PAIP1 PAIP2 PAN2 PAPOLA PAPOLB PAPOLG PARK7 PARN PARP1 PARP12 PARP4 PARS2 PATL1 PATL2 PATZ1 PAWR PCBP2 PCBP3 PCBP4 PCDH20 PCDHGA9 PCF11 PCNP PCSK9 PDAP1 PDCD11 PDCD6IP PDCD7 PDE12 PDIA2 PDIA3 PDIA4 PDLIM5 PDS5A PEBP1 PEF1 PEG10 PELO PELP1 PFN1 PGRMC1 PHAX PHF3 PHF5A PHF6 PHRF1 PIH1D1 PIH1D2 PIN4 PINX1 PIWIL2 PIWIL3 PIWIL4 PKM PKN2 PLD6 PLEC PLRG1 PMS1 PNISR PNLDC1 PNN PNO1 PNPT1 PNRC2 POLDIP3 POLR1E POLR1G POLR2A POLR2B POLR2E POLR2G POLR2H POLR2I POLR2J POLR2J2 POLR2J3 POLR2K POLR2L POLRMT POP4 POP5 POP7 PPARGC1A PPARGC1B PPHLN1 PPID PPIE PPIF PPIG PPIH PPIL3 PPIL4 PPP1CC PPP1R10 PPP1R8 PPRC1 PPWD1 PRDX1 PRDX3 PRKAR2A PRKRA PRMT1 PRORP PRP4K PRPF18 PRPF19 PRPF38A PRPF38B PRPF39 PRPF4 PRPF40A PRPF40B PRPF6 PRPF8 PRR3 PRRC2A PRRC2B PRRC2C PSIP1 PSMA6 PSMB1 PSPC1 PSTK PTBP1 PTBP3 PTCD1 PTCD2 PTCD3 PTGES3 PTGES3L-AARSD1 PTMA PTPN1 PTPN12 PTRH1 PTRHD1 PUM1 PUM2 PUM3 PURA PURG PUS10 PUS3 PUS7 PUS7L PWP2 PYM1 QKI QRSL1 QTRT1 QTRT2 R3HCC1 R3HCC1L R3HDM2 RACK1 RADX RALYL RAMAC RANBP17 RANBP6 RARS1 RARS2 RAVER1 RAVER2 RBBP5 RBBP6 RBFOX1 RBFOX2 RBM11 RBM12 RBM12B RBM14 RBM14-RBM4 RBM15B RBM17 RBM18 RBM19 RBM20 RBM22 RBM23 RBM24 RBM25 RBM26 RBM27 RBM28 RBM3 RBM33 RBM34 RBM38 RBM39 RBM4 RBM41 RBM44 RBM45 RBM46 RBM48 RBM4B RBM5 RBM6 RBM7 RBMS1 RBMS2 RBMS3 RBMX2 RBMXL1 RBMXL2 RBMXL3 RBMY1A1 RBMY1B RBMY1D RBMY1E RBMY1F RBMY1J RBPMS RBPMS2 RC3H1 RC3H2 RCC1L RCL1 RDM1 REPIN1 REXO1 REXO2 RIDA RIF1 RIGI RIOK1 RIOK2 RIOK3 RNASE1 RNASE11 RNASE12 RNASE13 RNASE2 RNASE3 RNASE6 RNASE8 RNASE9 RNASEH1 RNASEH2A RNASEH2B RNASEH2C RNASEK RNASET2 RNF10 RNF113B RNF17 RNGTT RNH1 RNMT RNPC3 RO60 ROCK2 ROR2 RP9 RPF1 RPF2 RPL10 RPL10A RPL10L RPL11 RPL13 RPL13A RPL15 RPL17-C18orf32 RPL18A RPL19 RPL21 RPL22 RPL22L1 RPL23 RPL24 RPL26L1 RPL27A RPL28 RPL29 RPL3 RPL30 RPL31 RPL32 RPL34 RPL35 RPL35A RPL36 RPL36A RPL36AL RPL37A RPL38 RPL39 RPL39L RPL3L RPL4 RPL41 RPL7L1 RPL9 RPLP1 RPLP2 RPN1 RPP14 RPP21 RPP25 RPP25L RPP30 RPP38 RPP40 RPRD1B RPRD2 RPS12 RPS13 RPS15 RPS15A RPS16 RPS17 RPS18 RPS19 RPS19BP1 RPS20 RPS25 RPS26 RPS27 RPS27A RPS27L RPS28 RPS29 RPS3A RPS4Y2 RPS5 RPS6 RPS8 RPS9 RPUSD2 RPUSD3 RPUSD4 RRP1 RRP12 RRP15 RRP1B RRP8 RRP9 RRS1 RSL1D1 RSL24D1 RSRC1 RSRC2 RTCA RTCB RTF1 RTL3 RTN4 RTRAF RUVBL2 RWDD4 S100A16 S100A4 SAFB SAFB2 SAMD4A SAMD4B SAMSN1 SAP18 SAP30BP SARNP SARS2 SBDS SCAF1 SCAF11 SCAF4 SCAF8 SCAMP2 SCG3 SDAD1 SEC23IP SEC62 SEC63 SECISBP2 SELENOH SEPSECS SETD1A SETD1B SETD7 SETX SF3A1 SF3A3 SF3B1 SF3B2 SF3B3 SF3B5 SF3B6 SFSWAP SHFL SHQ1 SIDT2 SKIC2 SKIC8 SLBP SLC16A3 SLC25A11 SLC25A48 SLC35G6 SLC4A1AP SLIRP SLTM SLU7 SMAD1 SMAD2 SMAD3 SMAD4 SMAD5 SMAD7 SMAD9 SMC1A SMG1 SMG6 SMG7 SMG8 SMG9 SMN1 SMN2 SMNDC1 SND1 SNIP1 SNRNP200 SNRNP25 SNRNP27 SNRNP35 SNRNP48 SNRNP70 SNRPA1 SNRPC SNRPD2 SNRPD3 SNRPE SNRPF SNRPG SNRPN SNTB1 SNTB2 SNU13 SNUPN SNW1 SON SORBS2 SPAG9 SPATS2L SPEN SPOUT1 SPTAN1 SPTBN1 SRA1 SRBD1 SREK1 SRFBP1 SRP14 SRP19 SRP68 SRP72 SRP9 SRPK1 SRPK2 SRPRA SRRM1 SRRM2 SRRM3 SRRM4 SRRT SRSF10 SRSF11 SRSF12 SRSF2 SRSF3 SRSF4 SRSF5 SRSF7 SRSF8 SRSF9 SSB SSBP1 SSR1 SSU72 ST13 STAU1 STAU2 STIP1 STK10 STN1 STRAP STX18 STX7 STXBP1 SUB1 SUCLG1 SUCO SUGP1 SUGP2 SUMO1 SUMO2 SUPT16H SUPT4H1 SUPT5H SUPT6H SUPV3L1 SURF6 SUZ12 SWT1 SYF2 SYMPK SYNE2 TAF15 TAF9 TAGLN TAGLN2 TARBP1 TARBP2 TARDBP TARS1 TARS3 TASOR TBCA TBL2 TBL3 TCEA1 TCERG1 TCF20 TDRD10 TDRD12 TDRD15 TDRD3 TDRD5 TDRD6 TDRD7 TDRD9 TDRKH TEFM TENT2 TENT4A TENT4B TENT5A TEP1 TERT TES TEX13A TFAM TFB1M TFB2M TFIP11 TFRC TGS1 THG1L THOC1 THOC2 THOC3 THOC7 THRAP3 THUMPD1 THUMPD2 THUMPD3 TIA1 TIAL1 TIPARP TKT TLN1 TLR3 TLR7 TMA7 TMED10 TMEM263 TMSB4X TNPO1 TNPO2 TNPO3 TNRC6A TNRC6B TNRC6C TOP1 TPD52L2 TPR TPT1 TRA2A TRAP1 TRDMT1 TRIM21 TRIM25 TRIM28 TRIP6 TRIT1 TRMT10A TRMT10B TRMT10C TRMT11 TRMT112 TRMT13 TRMT1L TRMT2A TRMT2B TRMT44 TRMT5 TRMT6 TRMT61B TRNAU1AP TRNT1 TRPT1 TRUB1 TRUB2 TSEN2 TSEN34 TSEN54 TSFM TSLIG3B TSLIG3C TSN TSNAX TSR1 TSR3 TTF2 TUT1 TUT4 TUT7 TWF2 TXNL4A TYW1 TYW3 TYW5 U2AF1L4 U2AF2 U2SURP UBA52 UBAP2 UBC UBE2I UBE2M UBE2N UBFD1 UBQLN1 UBTF UCHL5 UHMK1 UNK UNKL UPF1 UPF2 UPF3A UPF3B URB1 URM1 USB1 USO1 USP10 USP42 UTP11 UTP14A UTP14C UTP15 UTP18 UTP20 UTP23 UTP25 UTP3 UTP4 UTP6 VARS2 VIL1 VIM VIRMA WARS1 WARS2 WBP11 WBP4 WDR12 WDR3 WDR33 WDR36 WDR43 WDR6 WDR75 WDR83 WRAP53 XAB2 XIRP1 XPO1 XPO4 XPO6 XPO7 XRCC5 XRN1 YAP1 YARS1 YBX2 YBX3 YLPM1 YTHDC1 YTHDC2 YTHDF2 YTHDF3 ZC3H10 ZC3H12A ZC3H12B ZC3H12C ZC3H12D ZC3H14 ZC3H15 ZC3H18 ZC3H4 ZC3H7A ZC3H7B ZC3H8 ZC3HAV1 ZC3HAV1L ZC3HC1 ZCCHC13 ZCCHC14 ZCCHC17 ZCCHC2 ZCCHC24 ZCCHC3 ZCCHC7 ZCCHC8 ZCCHC9 ZCRB1 ZFC3H1 ZFP36 ZFP36L1 ZFR ZFR2 ZGPAT ZMAT2 ZMAT3 ZMAT5 ZNF106 ZNF207 ZNF239 ZNF326 ZNF346 ZNF579 ZNF622 ZNF638 ZNF768 ZNFX1 ZNHIT6 ZRANB2 ZRSR2 ZYX
Column: 41388_2025_3375_MOESM7_ESM.xlsx-Sheet1-Table_S6_Intersection_results_of_differential_genes_of_osteosarcoma_and_human_RBP_and_KPNA2_binding_proteins_Related_to_Fig_4A

Genes (73): ACTN1 ACTR1B ADRM1 AKR1B15 ALDH1A2 ANXA5 AP2M1 ARID2 ATP5F1B BRD7 CAP1 CAVIN1 CCN1 CLIC1 CMBL COPRS CSNK2A1 CTSZ DOCK4 DPP7 DPP9 EIF3F GLS GPRC5A GSTO1 H2BC12 H3C1 HBZ HK1 HP1BP3 HRNR HSDL2 HSPH1 KPNA3 MIF MOB2 MTA2 MTHFD1L MYH6 MYL6 MYO1B MYO1C NT5C2 OBI1 PADI3 PDIA6 PGK1 PPP2CB PPP4C PRICKLE3 PRSS3 PSMC5 PSMD2 PYGB RAB21 RCN1 SLC25A3 SMARCE1 SPIN1 SQOR STAT1 STK38 TAF4 TBC1D8B TGM2 TPM3 TRPM2 TUBB2B UGDH UQCRC1 WDR1 YWHAH YWHAQ
Column: 41388_2025_3375_MOESM7_ESM.xlsx-Sheet1-Unnamed_1

Genes (17): ALYREF CKAP4 EEF1D ELAVL1 ERH HNRNPR IGF2BP3 P4HB PSMD4 RAN RBM10 RRBP1 SERPINH1 SNRPA SNRPB SYNE1 YBX1
Column: 41388_2025_3375_MOESM7_ESM.xlsx-Sheet1-Unnamed_3

Genes (452): AAAS ABCB5 ACADM ACBD5 ACSF3 ACTR1A ADAM22 ADAMTSL3 ADGRG6 ADORA2A AEBP1 AGBL2 AGBL5 AGK AGO2 AK9 AKT1 AKT1S1 ALDH1L1 AMPD2 ANKRD2 ANKRD36 ANO5 ANTXR2 AP4S1 APEH ARAF ARHGEF17 ARHGEF9 ARMC9 ARSJ ARSK ATF6 ATL2 ATP2C1 ATRIP ATRX AVL9 BCAP31 BCL9 BEAN1 BIRC2 BLCAP BRD3 BRD4 BTBD2 BTNL9 C12orf60 C16orf86 C1RL C8G CAPN3 CAPNS1 CCDC107 CCDC66 CCDC74A CCNC CD101 CD44 CDC7 CDH6 CDIPT CDK5RAP3 CELF2 CELF5 CEP170 CFAP44 CINP CLEC18A CLHC1 CLIC4 CLK1 CLSPN CLSTN3 CLTC CLTCL1 CNOT3 CNOT7 CNTN4 CNTNAP3 COASY COBL COPE CREB5 CREBBP CSNK1A1 CSNK2A1 CTRL CTSV CYP2D7 CYRIB DAB2 DCAF7 DCHS2 DDX17 DDX3X DDX5 DDX52 DDX60L DIDO1 DMAC2 DNAJC22 DNASE1 DTD2 DZIP1 E2F8 ECHDC2 EGLN3 EIF2B4 EIF2B5 ELAPOR2 ELMOD1 ELP2 ENDOV EPS8L2 ERCC6 ERCC6L2 ERMP1 ERV3-1 ETFDH ETFRF1 EXD2 EXOC7 FAAH FAM229A FAM234A FBXL17 FBXL3 FBXO9 FCHO2 FDPS FEZ2 FRMD5 FRS3 G3BP1 GABARAPL1 GARIN5A GATM GCC2 GCDH GCGR GDPD1 GDPD3 GGT7 GHDC GIGYF1 GIT2 GLB1L3 GLDN GNA11 GORASP1 GPAA1 GPD2 GPHRB GPRC5C GRPR GSK3A GTPBP1 GTPBP3 HARS2 HGS HIKESHI HLA-DQB1 HLA-F HM13 HNRNPA1 HOMEZ HOXB6 HPS3 HSP90B1 HTR2A HYAL2 IAH1 IFITM1 IFITM2 IFT27 INPP5F INTS4 INVS IQSEC2 IREB2 ITFG2 JMJD8 KAZN KCNC1 KCNJ11 KCTD7 KIF6 KLF3 KLHL24 KMT5B KRT17 KXD1 LAG3 LAMB1 LANCL1 LDLR LIPE LIPT1 LPCAT1 LRP6 LRRC45 LRRC75A MANSC1 MAPK8IP3 MAST3 MCM3AP MED21 MELTF METTL15 METTL2A METTL9 MFSD12 MICALL2 MIGA1 MKKS MMP24 MSRB3 MTERF4 MTSS1 MUC1 MUTYH MVP MYL12A MYO15B NABP1 NAT10 NBPF12 NBPF9 NCBP2 NDOR1 NECTIN1 NFKBIB NGLY1 NMT1 NOSIP NOTCH4 NOXA1 NR1H2 NRSN2 NSG1 OAS1 OBSL1 OR2T8 OSGEP OTOGL PAFAH1B2 PAN2 PARN PATZ1 PCK2 PCSK2 PDIK1L PEG3 PEX13 PEX16 PEX5 PGGHG PHC1 PHF1 PHF20L1 PHF8 PHKA1 PICK1 PIF1 PIGH PIK3C2A PITX1 PKD1 PKD1L1 PKP3 PLEKHA5 PLEKHG2 PLEKHN1 PLSCR3 PMFBP1 POFUT1 POLD1 POLD4 POLG POMT1 POTEE POU2F1 POU2F2 POU6F1 PPARA PPIE PPM1B PQBP1 PRDM2 PRDM5 PRKCSH PRMT5 PSG4 PSMC3IP PTBP2 PTPRF QRICH2 RAB18 RABGGTB RAD50 RAPGEF3 RBBP6 RBM19 RCBTB2 RDH5 RDM1 RELA REV3L RFC4 RHOT2 RIN1 RIPK1 RNF157 RNF215 RNF217 RNFT1 RO60 RPP38 RPS11 RPS26 RRAGB RTEL1 RTF2 SACK1A SANBR SAP25 SBK3 SCARA3 SCN2A SEPSECS SERPINB6 SH3RF2 SHANK3 SHF SIN3B SKIC2 SKIC3 SKP2 SLC15A3 SLC1A6 SLC25A17 SLC25A23 SLC25A36 SLC35A5 SLC35E1 SLC37A1 SLC3A1 SLC4A1AP SLC66A1 SLC68A1 SMARCA2 SMARCA4 SMC4 SNRNP70 SNX19 SNX24 SP1 SPAG1 SPAG4 SPDYA SRGAP1 SRPK2 SRSF7 SSBP1 SSRP1 ST7L STAR STUB1 STXBP5 SUCO SUN1 SYF2 SYTL1 TADA2B TAF15 TAF1C TBC1D20 TBC1D2B TBC1D9 TBCE TCEAL2 TCF19 TCP11L1 TDRD3 THNSL2 THSD1 TLE2 TM7SF2 TMEM139 TMEM141 TMEM176A TMEM18 TMEM217 TMEM33 TMEM39A TMEM50B TNRC6A TNXB TOMM5 TOP3A TP53I13 TRAF4 TRIB2 TRIM11 TRIM23 TRIM9 TRMT1 TRMU TRPM4 TRPT1 TSPAN3 TTC8 TTI2 TUBGCP3 TUG1 TWSG1 UBAC2 UBE2D3 UBE3B UCHL5 URI1 VAMP4 VEGFB VOPP1 VRK2 WASHC2C WDR83 WWC2 WWC3 XDH YDJC YIF1A YWHAH ZBTB21 ZBTB38 ZBTB40 ZBTB47 ZDHHC23 ZEB2 ZMAT3 ZNF140 ZNF142 ZNF211 ZNF280D ZNF419 ZNF654 ZNF84 ZNF875 ZPR1 ZRANB2 ZSCAN2
Column: 41388_2025_3375_MOESM8_ESM.xlsx-Sheet1-Table_S7_List_of_differentially_alternative_splicing_genes_in_osteosarcoma_cell_lines_after_knocking_down_the_YBX1_gene_P_0_05_Related_to_Fig_6C

Genes (541): ABCA7 ABCB9 ABCD1 ABL2 ACADM ACCS ACO2 ACTMAP ACTR1A ACYP2 ADAMTS16 ADAMTSL4 ADCY7 ADM2 ADSL AGO3 AHDC1 ALDH7A1 ALG12 ALMS1 ALOXE3 ALS2 AMBRA1 AMDHD2 AMPD3 ANAPC10 ANKRD10 ANTXR2 ANXA2 APBB3 AQP1 ARFIP2 ARFRP1 ARHGAP29 ARHGAP45 ARHGEF1 ARHGEF28 ARHGEF33 ARL9 ARMCX5-GPRASP2 ARNT ARPP19 ASPHD2 ASTE1 ATP8B3 ATRX ATXN7 AURKAIP1 B4GALNT1 B4GALNT3 BAHCC1 BAIAP2 BCL2L11 BCL3 BCLAF1 BLTP1 BOLA2B BRD1 BSCL2 BST1 BTD BTN2A2 C14orf132 C15orf61 C16orf46 C17orf114 C1orf159 C1orf162 C2CD2 C5orf24 C6orf62 C9orf85 CACNA2D3 CADM1 CAMK2G CAPNS1 CASP8 CAV2 CCAR2 CCDC106 CCDC14 CCDC159 CCDC174 CCDC40 CCDC78 CCDC82 CCL28 CCNT2 CCZ1B CD163L1 CD44 CDC42BPA CDCA3 CDK10 CDK5RAP2 CELF1 CELSR3 CENPN CENPT CEP68 CFAP119 CFAP410 CFAP44 CHD2 CHD9 CHRNA3 CHTF18 CINP CLCN5 CLCN6 CLHC1 CLSPN CNIH2 CNTNAP3B COL22A1 COL3A1 COLQ COMMD4 CPNE7 CRYAB CSNK2A1 CSNK2A2 CSRNP2 CTDNEP1 CYB561D2 DALRD3 DCAF11 DCAF7 DDR2 DDX3X DEAF1 DEGS1 DGKZ DIS3 DMRT2 DNA2 DNAAF1 DNAH17 DNAI4 DNAJB14 DNAJC24 DNHD1 DRD2 DTNBP1 DYNC2I1 DYSF EDRF1 EFCAB13 EIF2B4 EIF2D ELMO3 EML6 ENDOV ENOSF1 ENTPD4 ERBIN ERCC1 ETFDH EVL EZH2 FAM185A FAM193A FAM193B FAM81A FANCB FASTK FASTKD3 FBH1 FBN1 FBRSL1 FBXO4 FDPS FDX2 FERMT1 FLAD1 FNBP4 G3BP1 GAK GALNT3 GBA2 GGA3 GGNBP2 GGT7 GGTLC2 GHDC GIGYF2 GIT2 GLA GMPR2 GNAO1 GOLGA2 GPATCH2L GPD2 GPHRA GPN2 GPR107 GPR153 GRTP1 GSDME GTF2H3 GUCD1 GUSB HADH HAL HBP1 HDAC7 HECTD4 HEMK2 HERPUD1 HGS HINT2 HIP1 HLA-C HLA-DMB HM13 HMBS HMGXB3 HNRNPA1 HNRNPM HOMEZ HP1BP3 HS1BP3 HSF4 HTT ICAM5 IFIH1 IFITM2 IFRD1 IGHMBP2 IL31RA IMPA1 INF2 ING4 INTS15 IRAK1BP1 IRF5 ITGA4 ITGB1BP1 ITM2B IZUMO4 JKAMP JMJD7-PLA2G4B KANK2 KAZALD1 KHSRP KIAA0586 KIAA1217 KIFBP KIFC2 KMT2C KMT5B KRIT1 KRT15 LARGE2 LBX2 LCA5L LIAT1 LMF1 LONP2 LRP11 LRRC28 LRRFIP1 LRRFIP2 LRRIQ1 MAGED4B MAN2C1 MAP1B MAP3K21 MAPK10 MAPK9 MARS1 MAST3 MBOAT7 MCM10 MDFIC MEIS2 MELTF METTL3 METTL4 MINK1 MKKS MLX MMS22L MOK MOSPD1 MPHOSPH9 MRPL42 MRPL55 MSH5 MTERF4 MTIF2 MUTYH MVP MYBBP1A MYEF2 MYL12A MYO5C NAA60 NAIF1 NBPF9 NCK1 NDOR1 NEMF NKX2-5 NLRX1 NOL8 NOLC1 NOTCH2 NOXA1 NPEPL1 NR1H2 NRG1 NSD2 NSUN3 NT5DC4 NT5E NTRK1 NUP62 ODAD4 OGG1 ONECUT1 ORAI3 OSBPL1A OSER1 OXR1 PACRGL PAFAH1B2 PAFAH1B3 PAM16 PATJ PAXX PC PCGF2 PCMTD1 PCNT PCYT1A PDLIM3 PDLIM5 PEDS1 PEX13 PGAP3 PGGHG PGM3 PHF1 PHF20L1 PHYKPL PI4KA PIANP PIDD1 PIF1 PIGQ PILRA PITPNM1 PKD1 PLD3 PLEKHH2 PLLP PML PMM2 PODNL1 POLR1C POLR1D PP2D1 PPA2 PPOX PRKCA PRPF39 PRPSAP2 PSCA PSMC3IP PSMD2 PSMF1 PSRC1 PUS1 QTMAN RAB11A RAB18 RAB34 RABGAP1 RABGAP1L RABGGTA RABGGTB RANBP17 RASD1 RAVER1 RBL2 RBM23 RBM33 RBM38 RBM39 RBPMS RCCD1 RECQL RFX8 RGL3 RHEBL1 RHOA RNF145 RNPC3 RPL27 RPRD1A RPS26 RPUSD3 RSRP1 RTF2 RUBCN RUFY3 RXYLT1 SACK1E SBK1 SCARF1 SCNN1A SDK1 SEMA4C SEMA4G SEMA6C SERF2 SETD7 SHF SHOC1 SHROOM3 SHTN1 SIRPA SKIC8 SKIL SLC16A13 SLC16A4 SLC19A1 SLC1A7 SLC22A1 SLC25A26 SLC27A3 SLC29A4 SLC2A1 SLC2A11 SLC30A5 SLC35A3 SLC66A1 SLC9A8 SLTM SNAPC3 SNRPA SORBS3 SPATA6L SPG7 SPHK1 SPIN2A SPINDOC SPINK2 SRP9 SRR SSR1 ST3GAL5 ST7L STARD9 STIL STK16 STK4 SUV39H2 SVIL SYNE1 SYNE2 SYNGAP1 TANC1 TARBP2 TBK1 TEDC2 TENT4A TFCP2 TIAL1 TIE1 TIGD6 TIMM13 TM7SF2 TM9SF1 TMC6 TMED7-TICAM2 TMEM107 TMEM127 TMEM18 TMEM234 TMEM44 TNFRSF25 TNRC6A TOMM5 TPP1 TPR TRAPPC10 TRIM14 TRIM16 TRIT1 TRO TSC1 TSHZ3 TSLIG2 TTC32 TXNL1 TXNRD2 TYK2 UBIAD1 UNKL USP36 VAX2 VGLL3 VIPAS39 VPS13C VPS35L VPS45 WARS1 WDR27 WDR35 WDR90 WSCD1 WTAP WTIP ZBTB35 ZBTB44 ZDHHC17 ZIC1 ZIK1 ZNF169 ZNF219 ZNF33A ZNF480 ZNF521 ZNF530 ZNF570 ZNF580 ZNF613 ZNF649 ZNF668 ZNF688 ZNF707 ZNF74 ZNF77 ZNF783 ZNF789 ZNF814 ZSCAN1 ZSWIM8 ZYX
Column: 41388_2025_3375_MOESM8_ESM.xlsx-Sheet1-Unnamed_1

Genes (600): AAK1 ABCB8 ABCC10 ABCD4 ABHD17A ABL2 ABTB1 ACBD4 ACCS ACKR2 ACSF2 ADAMTS10 ADNP AFMID AGBL2 AGBL3 AGBL5 AK8 ALDH1L1 ALKBH6 ALS2CL AMPD2 AMT ANKMY1 ANKRD26 ANKRD29 ANKRD36 ANKRD44 ANKS3 AOPEP AP1G2 AP3B2 AP4B1 AP4S1 AP5Z1 APBB3 APC APEX1 ARAP1 ARAP3 ARHGAP27 ARHGEF25 ARMH1 ARRB2 ASIC3 ASL ASPHD2 ASTN1 ASXL1 ATAT1 ATG13 ATG9B ATM ATP2B4 ATXN7L2 B9D1 BCKDK BCL11A BCL6 BIVM BORCS7 BRICD5 BRIP1 BRME1 BSCL2 C12orf42 C19orf44 C19orf81 C1orf159 C1orf56 C2CD3 C2orf42 C5AR2 C5orf24 C5orf63 C9orf153 CAMK1D CAPRIN2 CARD8 CATSPERG CBL CCBE1 CCDC174 CCDC62 CCDC80 CCDC93 CCNL2 CD164 CD40 CDC42SE2 CDK10 CDK15 CDKL1 CDKN1A CDKN2D CELSR3 CEMIP2 CENPS CEP104 CEP95 CERS5 CFAP119 CFAP251 CFAP44 CFAP69 CHD1 CHD2 CHFR CHRD CIT CLASRP CLCC1 CLIP2 CLPTM1L CMC4 CNEP1R1 CNRIP1 COG4 COL12A1 COL16A1 COL6A3 COLQ CPAMD8 CPLANE1 CPT1B CPT1C CREB1 CREBZF CRLF3 CROCC CRYZL1 CSAD CTNS CTSL CTSV CTTN CUEDC1 CUTA CYBC1 CYFIP1 CYP24A1 CYP2D6 CYRIB DAW1 DCAF17 DCTN3 DDIAS DDIT3 DDX5 DENND3 DFFA DGKA DGLUCY DHRS1 DHX34 DIS3L2 DLG1 DLG2 DMKN DMTF1 DMTN DNAH11 DNAJC17 DOK4 DPP7 DRC3 DRC9 DTX1 DTX2 DUSP15 DYNC2H1 ECI1 ECSIT EIF2B5 EIF2D EIF3G ELMO3 ELMOD3 ELOB ENO2 ERCC8 ERG ERICH6 ETFDH EWSR1 FAH FAM20C FAM241B FAM50B FAM53C FAN1 FARP2 FARSA FBLIM1 FBXO44 FBXW5 FCER2 FCHSD2 FES FHIP1A FLT4 FMNL1 FN1 FNIP1 FRMD4A FXR1 G3BP1 GALT GARIN2 GASK1B GATD1 GBGT1 GCA GET1 GGA2 GGT7 GIGYF1 GLB1L GLYCTK GNB3 GNPDA2 GOLGA2 GOLGB1 GORAB GOSR2 GPAA1 GPATCH2L GPHRB GPR39 GPRASP2 GPS2 GPX8 GRAMD1C GRID2IP GTPBP3 H2AZ2 HADH HAGHL HDAC6 HECTD4 HERC1 HIRIP3 HLA-DMB HLA-F HM13 HMBOX1 HNRNPA1 HNRNPA3 HNRNPC HOXB3 HOXC10 HSD11B1L HSF4 IDE IFI44L IFT122 IFT74 IFTAP IGFN1 INAFM2 INO80E INPP5E INPP5F INTS6L IRAK3 IRF3 ITGB1 ITGB3BP ITIH4 ITPR1 JMJD1C JMJD7-PLA2G4B JOSD1 JPT2 KCNC4 KCNH2 KEAP1 KIAA0930 KIF14 KIF19 KIF5A KLF2 KLK1 KRABD5 KRT17 KRT5 KRT8 L1CAM L3MBTL3 LAMP2 LBR LCAT LIAT1 LIN7B LMBR1L LOXL3 LPCAT4 LRCH4 LRFN3 LRSAM1 LSG1 LTBP4 LUC7L2 LZTS2 MAMDC4 MAN2B2 MAP3K4 MAPK7 MARCHF6 MAST1 MAU2 MAZ MBD1 MCCC2 MCF2L MDM2 MED13L MED8 MEF2A METTL27 MITD1 MIX23 MLH3 MMP14 MPHOSPH6 MRPL30 MSH5 MSL3 MTHFD1 MXI1 MXRA7 MYEOV MYO7A NAA16 NAGS NANOS3 NAP1L1 NAV3 NBEAL2 NCAPD2 NCOR1 NDRG2 NFATC4 NFKBID NIN NIPAL3 NIPSNAP3B NNT NOD1 NOL4L NPHP3 NPIPB13 NPIPB6 NRG1 NSMCE4A NUDT8 NXNL2 OARD1 OGFOD2 OPLAH OSBPL5 P3H4 PABPC1L PACS2 PCDHA10 PCGF1 PCNT PCP2 PCSK4 PDE1C PDE7A PDLIM7 PEX5 PFDN5 PHC3 PHF8 PHKB PHKG2 PIDD1 PIF1 PIK3C2A PIK3CD PIMREG PITPNB PKD2L2 PLA2G4B PLEKHJ1 PLPP5 PLXNA3 PML PMS2 PNISR PNKP POMT2 POTEH PPAN PPFIA3 PPIP5K2 PPOX PPP1R18 PPP4R1 PRDM15 PRKD2 PROSER3 PRPF39 PRSS51 PSD PSEN2 PSMD11 PTGES2 PTGFRN PTHLH PTPN7 PTTG1 QARS1 QRICH2 QTRT1 RAB34 RAB3IP RAB6B RABGGTA RAD23B RAD52 RARG RFNG RHBDL1 RHOT2 RIBC1 RMDN1 RNF169 RNF40 RNH1 ROBO3 RPAP1 RPL13 RPL17 RPL18A RPLP0 RPS6KB2 RPS6KL1 RSKR RTKN RTP3 SAMD4B SARM1 SCAMP5 SCLY SCN1B SCNN1A SDK1 SDR39U1 SELENOW SEMA3B SEPTIN10 SESN2 SETD5 SFI1 SGMS1 SKOR1 SLC11A2 SLC16A3 SLC25A16 SLC25A26 SLC25A40 SLC26A6 SLC35A3 SLC35D2 SLC39A10 SLC4A11 SLC52A2 SLC52A3 SLC6A16 SLC7A9 SLCO4A1 SMAD3 SMARCA2 SMIM8 SMUG1 SPAAR SPATA1 SPEG SPG11 SPG7 SPNS1 SPTBN2 SRRM2 SRSF11 SSC4D SSNA1 STAT5A STK4 STRADA STX18 SUFU SUGP2 SUOX SYNJ2 SYTL2 TAMM41 TAOK3 TBC1D17 TBC1D20 TBC1D8B TBCE TCTN1 TFPT THUMPD1 THUMPD3 THYN1 TIMM29 TJAP1 TK2 TKFC TMC6 TMCO6 TMED7-TICAM2 TMEM100 TMEM120A TMEM132A TMEM147 TMEM184A TMEM229B TMEM240 TMEM25 TMEM8B TMEM94 TNFRSF14 TNRC18 TP53INP2 TPCN1 TPM2 TPP1 TRABD2A TRERF1 TRIM16 TRIM41 TRIM46 TRIM5 TRIO TRIP12 TSACC TSEN2 TSEN54 TSLIG2 TTC12 U2AF1L4 UBE3A ULK3 UNKL USP28 USP54 VAMP1 VAPA VMAC VMP1 VPS13B VPS16 VPS28 VPS53 VPS8 VRK1 VRK3 VSTM2B WDR26 WDR62 WDR81 WNK2 WWP2 XKR8 XPO1 YOD1 ZBTB35 ZBTB47 ZC3H12A ZDHHC11 ZFPL1 ZFYVE16 ZKSCAN5 ZMYM6 ZNF211 ZNF215 ZNF226 ZNF250 ZNF320 ZNF436 ZNF461 ZNF527 ZNF532 ZNF567 ZNF627 ZNF662 ZNF678 ZNF682 ZNF707 ZNF713 ZNF766 ZNF800 ZNF837 ZNG1B ZWINT
Column: 41388_2025_3375_MOESM8_ESM.xlsx-Sheet1-Unnamed_2

Genes (547): ABCB9 ACAD8 ACSS1 ADGRE2 AFMID AGER AHDC1 AKR1C8 ALG13 ALMS1 ANKRD13B ANKRD31 AOC2 AP1M1 APBB3 APOBEC3F APPL1 ARHGAP21 ARHGAP40 ARHGAP9 ARHGEF12 ARID4A ARID4B ARTN ATL2 ATM ATP13A2 ATPAF2 ATR ATRNL1 ATXN2L ATXN7L1 B3GALNT1 B3GNT4 BCCIP BCL7C BDP1 BPHL BRD3OS BRD9 BTBD8 C19orf38 C21orf91 C6orf52 CARD8 CAV2 CBX7 CC2D1A CCDC122 CCDC66 CCNH CD164 CDH23 CDK13 CDK18 CDK5R1 CDV3 CEACAM1 CENPN CEP120 CEP164 CEP57 CEP83 CFAP298 CFAP44 CFAP46 CHD8 CHRNA5 CKMT1A CLCC1 CLDN7 CLK3 COG4 COMMD3 COPB1 COQ8A COQ9 CORO6 COX11 CPAMD8 CPLANE1 CREB3L4 CREBZF CRELD1 CREM CSF1 CSPP1 CTNNB1 CTNS CTSB CYB561A3 CYB561D1 CYP27B1 CYREN DCAF16 DDX11 DDX17 DDX24 DDX5 DDX55 DECR2 DEK DELE1 DENND10 DHRS11 DHX34 DISP2 DLL3 DNM1 DNM2 DNMT3B DOC2A DOT1L DPH7 DPP7 DR1 DRC9 DTD2 DUSP18 DYRK1B EFCAB10 EGFL8 ELOVL1 EMC6 EMC9 ENC1 ENO2 ENOSF1 EPC1 EPS8L1 ERCC3 ERCC5 ERCC6 ERICH1 ETFDH EVI5L EXOSC9 EZH1 FAH FAM120AOS FAM219B FAM234A FANCA FANCM FARP1 FASTK FASTKD2 FBP2 FBXL2 FBXL4 FBXL6 FBXO21 FBXO42 FBXW8 FCSK FHAD1 FLRT2 FMNL1 FNBP4 FOXP4 FRAS1 FUBP1 G3BP1 GABRA3 GIGYF1 GLMN GNB3 GOLGA1 GPER1 GPS1 GPSM3 GSAP GTPBP3 GUCY1A1 HAUS4 HDAC10 HDAC7 HDGF HEATR5A HEATR5B HELZ HGS HNRNPA3 HNRNPH1 HOMEZ HOXA10 HOXA13 HSD11B1L HSF1 HSF4 HSPBP1 IARS1 IFIT2 IFNAR2 IFNGR2 IFT172 IFT27 IGSF9 IL15RA INTS3 INTS4 IP6K2 ITGB1BP2 ITIH4 ITPR2 ITPRID2 JUP KAT5 KIF14 KIF27 KLHL24 KLHL3 KMT2D KPNA3 LAMP2 LARP1B LBHD1 LDLRAP1 LONRF1 LPCAT1 LRP8 LRRC39 LRRC75B LST1 LTBP4 LUC7L2 LUC7L3 LYSMD4 MAMDC4 MAPK8IP3 MAST2 MAT2A MATN2 MAU2 MAX MBD1 MBD4 MCF2L MDFI MDH1B MED28 MED6 MED8 MEIS2 MFSD8 MGAT1 MICA MICAL3 MICALL2 MLH1 MMACHC MOV10 MPHOSPH8 MRE11 MRNIP MRPL32 MRPL42 MRRF MTA1 MTCP1 MTX1 MUS81 MUTYH MYO6 MYO9B NAA80 NADSYN1 NAP1L1 NAPB NBPF26 NDUFA10 NDUFB2 NEK9 NEMF NFATC4 NFE2L2 NFKBIB NINL NIPAL2 NIPBL NME4 NPIPB3 NPL NPR3 NSD2 NSD3 NT5C2 NT5DC3 NTAN1 NUCLEOLIN NUDT17 NUP214 NUP58 NUP62 NUP85 OARD1 OXLD1 P2RX5 PABPC1L PACS2 PADI1 PARP10 PCBP4 PCMTD2 PCSK6 PDCD1 PDCD2 PDLIM7 PGF PHC1 PHF11 PHF20L1 PHKG2 PHTF1 PIGP PIGQ PIGV PIKFYVE PIM3 PINLYP PKMYT1 PLA2G4C PLCB2 PLEKHA6 PLXNB3 PML POLG POLG2 POLH POLR1G POLR1H POLR2A POLR2B POMT1 POMT2 POTEE POU4F1 PPID PPIG PPIL2 PPL PPM1M PPP1CB PPWD1 PQBP1 PRAME PRDM5 PREB PRKRIP1 PROS1 PRPF40B PSMD11 PSMD6 PTAR1 PTPRB PYCR2 QRICH2 RAB40C RAD51C RAD54L RASIP1 RBBP6 RBM5 RBMX RECQL4 RERE RFESD RFX7 RNF215 RNF31 RNMT RNPC3 ROBO3 RP1 RPGRIP1L RPL17 RPL38 RPS6KL1 RPUSD3 RSAD1 RSPO3 RSRP1 RUMY2 RUSF1 SAGE1 SANBR SAPCD1 SDR39U1 SEC24A SEH1L SEMA4B SEPTIN10 SFI1 SH3GLB2 SH3RF2 SHISA5 SLBP SLC17A9 SLC26A6 SLC27A5 SLC35A3 SLC49A3 SLC4A5 SLC52A2 SLC68A1 SLC9A5 SLCO4A1 SMAD3 SMIM14 SMIM7 SMPD4 SNRK SNX21 SPAAR SPAG5 SPAG8 SPDL1 SPPL2B SPRTN SREK1 SRGAP2B SRP54 SRSF2 SRSF5 STAMBP STARD4 STARD5 STAT2 STK25 STOML1 STRA6 STRADA STUB1 STYXL2 SUOX SUPT20H SYCE2 SYNGAP1 TAF1D TAOK2 TARDBP TCEA1 TEDC2 TEX29 TGFBR3L TGIF1 THADA THAP5 TK2 TLE2 TM7SF2 TMCO4 TMEM120B TMEM14B TMEM165 TMEM175 TMEM205 TMEM219 TMEM258 TMEM42 TMTC4 TMX4 TNFRSF25 TNFSF13 TNPO2 TNRC6A TNS2 TONSL TPCN1 TPGS2 TPM4 TRAPPC1 TRIM39 TRIM46 TRIM52 TRIM56 TRIP13 TSC1 TSC22D1 TSGA10 TSPAN32 TTC14 TTC23 TTL TTYH3 TYMP U2SURP UBE2D3 UGP2 UNC13D UQCC1 USP19 USP36 USP45 UTS2B UVSSA VEGFA VILL VMO1 VPS13C VPS35L VPS9D1 VSIG10 WBP1L WDPCP WDR27 WDR5 WDR90 WIPI1 WWP2 XDH XKR8 XPO1 XPO4 XYLB ZBTB10 ZC3H12A ZC3HAV1 ZFC3H1 ZFPL1 ZFYVE19 ZNF140 ZNF155 ZNF160 ZNF169 ZNF226 ZNF232 ZNF273 ZNF286A ZNF302 ZNF326 ZNF384 ZNF429 ZNF446 ZNF451 ZNF527 ZNF559-ZNF177 ZNF581 ZNF615 ZNF692 ZNF738 ZNF76 ZNF761 ZNF765 ZNF800 ZSCAN2 ZYG11A
Column: 41388_2025_3375_MOESM8_ESM.xlsx-Sheet1-Unnamed_3

Paper: PMC12183081 (part 2 of 3)
